Paper: PMC10702752
Gene lists read by software from the paper's tables and supplementary files (Rummagene). Names were converted to human gene symbols, whatever the organism studied; row order is not kept.

Column: fphar-14-1238706.nxml--PTM
Genes (10): EP300, SIRT3, MAP4, HDAC5, BLOC1S1, SIRT6, HDAC4, SIRT1, HDAC3, FADD
